Paper: PMC10233122
Gene lists read by software from the paper's tables and supplementary files (Rummagene). Names were converted to human gene symbols, whatever the organism studied; row order is not kept.

Column: Table_2.xlsx-Table_2-Gene
Caption: these 11 genes were finally identified as lasso genes for the construction of GlySig (**Supplementary Table 2**)  Click here for additional data file
Genes (11): ABCB6, CD44, CDK1, CENPA, CXCR4, GLRX, ISG20, KIF20A, SPAG4, STC2, TPBG
